Paper: PMC9434317
Gene lists read by software from the paper's tables and supplementary files (Rummagene). Names were converted to human gene symbols, whatever the organism studied; row order is not kept.

Column: jkac197_supplementary_data_file_s1.doc-2-R2C_vs_RCC; jkac197_supplementary_data_file_s1.doc-3-RC2_vs_CC
Caption: 1.39 billion clean reads (417.24 Gb) were retained for further analysis after quality checking (**File S1: Table S1**)  Click here for additional data file
Genes (10): MT-ATP6, MT-ATP8, MT-CYB, MT-ND1, MT-ND2, MT-ND3, MT-ND4, MT-ND4L, MT-ND5, MT-ND6

Column: jkac197_supplementary_data_file_s2.xls-Sheet1-Blastula_period
Caption: RC2 for the four development stages, while 148 genes exhibited the opposite expression trend (**File S2**)  Click here for additional data file
Genes (128): ABCB10, ABCB6, ABCD1, ABHD10, ACAD11, ACAD8, ACAT2, ACLY, ACO1, ACSF2, ACSL4, ADCK2, ADCK5, ADO, AKR7A2, ALKBH7, BCL2, CARS2, CASP8, CCDC90B, CERK, CHCHD3, COQ10B, COQ6, COX18, COX5B, CRAT, CYP27B1, DACT2, DAP3, DDX28, DGUOK, DHODH, DHRS1, DNAJC11, ECHS1, ETHE1, FDPS, GLYCTK, GPT2, GRPEL1, HAGH, HDDC2, HTRA2, IARS2, IDI1, ISCU, LACTB, LARS2, LONP1, MCCC1, MFN2, MLYCD, MMACHC, MPST, MRM1, MRPL14, MRPL19, MRPL40, MRPS2, MRPS23, MRPS35, MRS2, MTHFD1L, MTHFD2, MTHFS, MTIF2, MTRES1, NCOA4, NFS1, NLRX1, NNT, NT5M, NTHL1, NUDT13, NUDT2, NUDT22, NUDT8, OMA1, OXNAD1, PARL, PDP1, PDP2, PDSS1, PISD, PLA2G15, PLPBP, PNKD, POLDIP2, PPOX, PPTC7, PRODH, PSTK, PTGES2, PYCR1, RAB24, RAB35, RDH14, RHOT2, RMND1, RPS14, RSAD1, SCO1, SFXN1, SIRT3, SLC25A1, SLC25A19, SLC25A20, SLC25A28, SLC25A29, SLC25A33, SLC25A34, SLC25A42, SLC25A44, SLC30A6, SOD2, SPTLC2, SUOX, SUPV3L1, TCIRG1, TFAM, THEM4, TMBIM1, TOP1MT, TRAP1, TRMU, TXNRD2, UNG

Column: jkac197_supplementary_data_file_s2.xls-Sheet1-Unnamed_1
Caption: RC2 for the four development stages, while 148 genes exhibited the opposite expression trend (**File S2**)  Click here for additional data file
Genes (119): AGMAT, AGXT, AK2, ALDH1L1, ALDH3A2, ALDH6A1, ATP5F1A, ATP5F1B, ATP5MC2, ATP5MG, ATP5PB, ATP5PF, ATP5PO, BCKDHA, BID, CCDC136, CCT7, CHCHD10, CHCHD2, CKMT2, COMTD1, COQ2, COQ4, COX10, COX11, CPT1A, CYC1, DNAJC27, DUSP26, EARS2, ECHDC3, ETFB, FH, FKBP8, GADD45GIP1, GCDH, GLRX2, GRPEL2, GSTK1, HIGD2A, HK1, IDH1, ISCA1, LAP3, LIAS, LXN, LYRM7, MARS2, MDH1, MECR, MPV17, MPV17L2, MRPL13, MRPL2, MRPL37, MRPL38, MRPL4, MRPL45, MRPL48, MRPL49, MRPL51, MRPL52, MRPL53, MRPL55, MRPS10, MRPS18B, MRPS26, MRPS30, MRPS7, MTIF3, NDUFA11, NDUFA12, NDUFA5, NDUFA7, NDUFA8, NDUFAB1, NDUFAF1, NDUFB11, NDUFB2, NDUFB4, NDUFB5, NDUFB6, NDUFB7, NDUFS3, NDUFS4, NDUFS6, NDUFS7, NDUFS8, NDUFV3, NME3, NME6, OAT, OPA3, PARK7, PRDX5, PRODH2, PXMP2, RARS1, RPL10A, RPL34, SDHA, SDHC, SLC25A16, SLC25A22, SLC25A24, SLC25A26, SLC25A40, SUCLA2, SURF1, TATDN3, TIMCC, TMEM160, TMEM70, TRNT1, TRPT1, TTC19, UCP2, UQCRC2, VDAC1

Column: jkac197_supplementary_data_file_s2.xls-Sheet1-Gastrula_period
Caption: RC2 for the four development stages, while 148 genes exhibited the opposite expression trend (**File S2**)  Click here for additional data file
Genes (70): ACAT2, ACSL4, ADO, AK3, AKR7A2, APEX2, BID, CCDC51, COQ6, DAP3, DGUOK, DHODH, DMGDH, DNAJA3, DNAJC30, EARS2, ECHDC3, ETHE1, GPT2, GRPEL1, HDDC2, IDI1, ISCU, KYNU, LARS2, LONP1, LYRM7, MARS2, MMACHC, MRPL14, MRPL19, MRPL32, MRPL40, MRPL52, MRPS14, MRPS25, MRPS26, MRPS27, MRPS35, MTIF3, MTRES1, NIPSNAP1, NIT1, NME4, NME6, NUDT22, PDK1, PNKD, POLDIP2, PSTK, PTCD3, RARS2, RDH14, RPL35A, RPS14, SIRT3, SLC25A20, SLC25A33, SLC25A40, SLC25A44, SLC30A6, SOD2, TCIRG1, THG1L, TIMM23, TOMM20, TOMM40L, TOP1MT, UNG, WARS2

Column: jkac197_supplementary_data_file_s2.xls-Sheet1-Unnamed_3
Caption: RC2 for the four development stages, while 148 genes exhibited the opposite expression trend (**File S2**)  Click here for additional data file
Genes (64): ACADVL, ACO2, AGXT, AK2, ATP5F1A, ATP5F1B, ATP5MC2, ATP5MG, ATP5PB, ATP5PF, ATP5PO, BAX, BCKDHA, CHCHD10, CHCHD2, CKMT2, COMTD1, COQ2, COQ4, COQ7, COX10, COX11, COX7A2L, CS, DNAJC15, DUSP26, ETFB, GATD3, GCDH, GFER, GMPPB, HIGD2A, IDH1, MDH1, MDH2, MPV17, MRPL4, MRPL53, MRRF, NDUFA11, NDUFA8, NDUFAB1, NDUFB11, NDUFB4, NDUFB6, NDUFS4, NDUFS6, NDUFS7, NDUFS8, NIF3L1, OAT, PARK7, PRDX5, RARS1, RPL34, SHMT1, SLC25A28, SUCLA2, TMEM70, TOMM22, UCP2, UQCRC2, VDAC1, VDAC2

Column: jkac197_supplementary_data_file_s2.xls-Sheet1-Segmentation_period
Caption: RC2 for the four development stages, while 148 genes exhibited the opposite expression trend (**File S2**)  Click here for additional data file
Genes (65): ABHD10, ACAT2, ACSF2, ACSL4, ACSL5, ADO, AGMAT, AK3, AKR7A2, CCDC51, CCDC90B, COQ10B, DACT2, DAP3, DDX28, DGUOK, DHODH, DMGDH, EARS2, ECHS1, ETHE1, GLYCTK, GPT2, GRPEL1, IDI1, KYNU, LACTB2, LYRM7, MMACHC, MPV17L2, MRM1, MRPL14, MRPL19, MRPL40, MRPS24, MRPS27, MTHFD1L, MTIF3, MTRES1, NIPSNAP1, NME4, NT5M, NUDT22, PDP1, PDP2, POLDIP2, PPTC7, PTRH1, PXMP2, PYCR1, RDH14, RPL35A, RPS14, SLC16A1, SLC25A20, SLC25A40, SLC25A44, SLC30A6, SND1, TCIRG1, THG1L, TOMM20, TOP1MT, TRAP1, UNG

Column: jkac197_supplementary_data_file_s2.xls-Sheet1-Unnamed_5
Caption: RC2 for the four development stages, while 148 genes exhibited the opposite expression trend (**File S2**)  Click here for additional data file
Genes (45): ACADVL, ACO2, AGXT, ATP5F1A, ATP5F1B, ATP5MC2, ATP5MG, ATP5PB, ATP5PF, AUH, CHCHD10, CKMT2, COMTD1, COQ2, DHRS4, DNAJC15, DUSP26, HIGD2A, IDH1, MDH1, MDH2, MECR, MPV17, MRPL53, NDUFA11, NDUFA7, NDUFB4, NDUFS7, NDUFS8, NIF3L1, NIPSNAP3A, OAT, PARK7, PRDX1, PRDX5, PRDX6, RPL34, SDHC, SOD1, SUCLA2, SURF1, TSPO, UCP2, UQCRC2, VDAC1

Column: jkac197_supplementary_data_file_s2.xls-Sheet1-Hatching_period
Caption: RC2 for the four development stages, while 148 genes exhibited the opposite expression trend (**File S2**)  Click here for additional data file
Genes (16): AGMAT, AKR7A2, DMGDH, ECHS1, HSD17B8, MRPL40, MTHFD1L, MTHFD2, NIPSNAP1, PLPBP, PXMP2, PYCR1, RANGRF, RPL35A, RPS14, SFXN2

Column: jkac197_supplementary_data_file_s2.xls-Sheet1-Unnamed_7
Caption: RC2 for the four development stages, while 148 genes exhibited the opposite expression trend (**File S2**)  Click here for additional data file
Genes (18): ABCF2, ATP5PB, CHCHD2, DHRS4, DNAJC15, GATD3, GFER, HIGD2A, IDH1, IMMP2L, MDH1, MRPL12, MRPL16, MRPL4, MRPL53, NDUFA7, NDUFB4, VDAC1
